Paper: PMC7924390
Source: Rummagene, which extracts columns of genes from supplementary tables. Genes are given as human symbols even where the study used another organism, and not in the table's order.

Column: cancers-13-00894.nxml--Gene_Name
Caption: therapies [14]. Among the 74 up-regulated transcripts, only 17 genes encoded for transmembrane proteins (**Table 1**)  Up-regulated transcripts encoding for transmembrane proteinsACVR2BAGRNB2MCOMTD1F11RFASFZD7IGF1RIGSF8IL6STITGA10LGALS3BPPIP5K1CPMP22SCARA5SSC5DTENM4
Genes (17): ACVR2B, AGRN, B2M, COMTD1, F11R, FAS, FZD7, IGF1R, IGSF8, IL6ST, ITGA10, LGALS3BP, PIP5K1C, PMP22, SCARA5, SSC5D, TENM4
